Gene lists read by software from the paper's tables and supplementary files (Rummagene). Names were converted to human gene symbols, whatever the organism studied; row order is not kept.

Genes (15): OAS1, CCL20, GZMB, HES6, KRT6A, IL7, PUS7, KLK10, BLMH, ECM1, ZNF426, MSLN, CMPK2, ACTR3B, MMP9
Column: MOL2-12-463-s007.docx-0-Gene_Symbol
Caption: and four were upregulated in early relapse group compared with long‐term survival group (Table **S4**)  Table S4. Detailed information of eighteen gene identified from discovery series in GSE39582  Click here for additional data file

Paper: PMC5891048
